Paper: PMC9965822
Gene lists read by software from the paper's tables and supplementary files (Rummagene). Names were converted to human gene symbols, whatever the organism studied; row order is not kept.

Column: ijms-24-03359.nxml--Primer
Caption: Mix (Thermo Fisher Scientific. Waltham, MA, USA). A list of primers is included in **Table 2**  List of primers used in RT-qPCR analysesCDH1VIMFN1ACTA2GAPDHβ-ACTIN
Genes (5): VIM, FN1, ACTA2, GAPDH, CDH1
